Paper: PMC11223508
Gene lists read by software from the paper's tables and supplementary files (Rummagene). Names were converted to human gene symbols, whatever the organism studied; row order is not kept.

Column: aiht-75-2-aiht-2024-75-3817.nxml-Table_1-Gene
Genes (6): SIRT1 ATM CRYAB YAP1 TGFB1 TREX1

Column: aiht-75-2-aiht-2024-75-3817.nxml-Table_2-Gene_symbol
Genes (26): ATR LTBP4 BMP3 ITGB8 NBN CS EEF1E1 CRYGS TREX1 LBH HIC1 CRYGC TEAD2 SIRT1 TIPARP YAP1 ATM IFT20 CRYAB TGFB1 WBP1 RRP8 CRYBB2 MSH2 FCN1 AMOTL1
